Paper: PMC8096783
Gene lists read by software from the paper's tables and supplementary files (Rummagene). Names were converted to human gene symbols, whatever the organism studied; row order is not kept.

Column: MOL2-15-1345.nxml--Signature
Caption: In a first step, **3**  List of genes included in the ECM3 and IFN reduced signaturesECM3EFEMP2ITGB5NID2PCOLCESERPINF1SPARCSPON1IFNOAS3MX1IFI44L
Genes (11): EFEMP2, IFI44L, IFNA1, ITGB5, MX1, NID2, OAS3, PCOLCE, SERPINF1, SPARC, SPON1

Column: MOL2-15-1345-s001.docx-0-Gene
Caption: The complete list of TaqMan probes is reported in Fig. **S1**  Fig. S1. TaqMan assays used for qPCR gene expression measurements and experimental plan. Fig. S2. Distribution of the considered CIBERSORT populations according to the dECIF variable. Fig. S3. Univariate analysis of signatures genes for the ECTO cohort. Fig. S4. Patterns of correlation between de‐regulated genes in ECM3 (panel A) and IFN (panel B) signatures. Fig. S5. Univariate analysis of reduced signatures genes based on qPCR data. Fig. S6. Correlation between Affymetrix and qPCR data. Fig.S7. CD33+ mononuclear cells from the ECTO trial. Fig. S8. CD33 ‐ mononuclear cells from the ECTO trial. Table S1. Reduced lists of genes obtained from the selection procedure. Table S2. Concordance for the ECTO, METABRIC, and INT cohorts. Table S3. Concordance between ECM3 and IFN classifications in Affymetrix and qPCR assays for ECTO cohort  Click here for additional data file
Genes (27): BGN, COL15A1, COL1A2, EFEMP2, HERC5, HERC6, IFI27, IFI44, IFI44L, IFI6, IFIT2, ISG15, ITGB5, ITGBL1, MX1, NID2, OAS1, OAS3, PCOLCE, RIGI, SAMD9, SERPINF1, SERPINH1, SPARC, SPARCL1, SPON1, TIMP3
